Gene lists read by software from the paper's tables and supplementary files (Rummagene). Names were converted to human gene symbols, whatever the organism studied; row order is not kept.

Genes (393): COMMD2 WDR46 RNMT PELP1 PGAP3 SLC37A4 EXOC7 ATP13A1 TUBB AARS1 NUDC AVPI1 MIF4GD ZNF716 PLA2G4B DENND10 ARFGAP2 HARS1 DUS2 RAB2A NDUFAB1 FBXO31 AP1S2 PCSK7 ERO1A SMARCD1 REPIN1 SKIC8 PAFAH1B3 PRDX3 PRF1 NAA10 SIDT1 CUL9 RETREG3 ZRSR2 SARM1 GZMB NELFE TRIM66 BCAS4 MPC1 PMPCA MTDH EVI2A KIR3DL3 KANSL3 YPEL5 SPSB3 ZNF784 KIR2DL4 VPS11 OXR1 NAT9 TCFL5 PRPF19 GAL3ST4 OGFRL1 CRTAP TMED5 SH3BGRL CIAO2A CYFIP2 ABCF1 WDR20 ADCK1 SLC30A5 ARMC10 TXLNA LAS1L KIR2DL1 NUP93 UBIAD1 WBP1 DDOST RANGAP1 UNK ALDOC BCL9 BMAL1 NFXL1 PSMB2 CD46 MCM3AP GSDMD CCNC PUF60 FAM120B DDX24 ZNF783 CHD8 SGSM2 RXRB DHRS3 PSMA2 ANKRD49 RASAL3 RNF13 DTX1 PIK3IP1 SF3B3 GPC2 ATP5F1C MCRS1 LARS1 NCLN CARD11 ANXA6 TXNDC17 LMO2 TRMT13 STK17B ZNF777 GCN1 BMS1 GEMIN4 CRY2 NETO2 UBE2E1 ACTR3 ESYT1 CCDC92 FCSK SGSM3 HADHA SNX17 CHMP1B DSE CPNE8 PRKAG2 ATG13 DENND1C UBA7 NFKBIZ JMJD1C SCRIB IQCC ZFAND6 ALG6 KYAT1 MARCHF7 UBLCP1 PSMC3 RHEB WTAP PPCS DYNC1H1 TRIM11 STAG2 EMD SLC35A1 TRMT61A H2AC6 JAK2 MLLT6 SLC35E3 AP1M1 ACADM CD81 PCMTD1 NAT10 PIGY WDR6 WDR53 KIR2DS5 CD302 CLK4 GANAB GNAQ MCM7 PIAS4 CTSB LTA GAK PAIP2 SETBP1 ZNF212 SIAH1 RAB8B ATIC RFC1 RBM6 CSF1R SUN2 NUMA1 MCTP2 NBAS CD99L2 ITPKB CCP110 CXXC1 LRCH4 EXT2 MC1R DHX16 RCBTB2 DPY19L1 INTS1 S100A12 ARSA ZNF160 SCRN1 CNNM3 STK38L FBXO33 COASY SOAT1 AARS2 KIR3DL1 WDR4 PKD2 MYO18A BOP1 MRPS16 ATRIP CTU1 MFSD1 ACCS PPM1B PGAM4 RB1CC1 STXBP3 CPSF1 DYNLT3 ST6GALNAC6 CISH PPM1G EDC4 SLC61A1 ASPSCR1 PJA2 TRAF3IP2 MAP3K8 PIGQ IPO4 LAMTOR3 CLEC16A TGOLN2 DPAGT1 GLG1 SIPA1 SLFN11 HIGD1A VCP RP2 L3MBTL2 ATG12 RPS6KA3 PCED1B CD58 CMTR1 PTMA RBM14 LYPLAL1 GCDH DEGS1 RDH10 CLCN7 COG2 DTX2 EDC3 ENTPD1 SLK TMX3 ZNF142 ATP6AP1 KRTCAP2 GKN2 CRTC3 OSTM1 SLC25A23 ARPC3 TOMM34 ARHGAP45 SRRT TMED7 TMEM138 MOB1A TBC1D9 GCA OAZ3 ZSWIM1 PIP4P2 TPK1 PPP1R12A VAMP4 NQO2 VBP1 TMEM79 SS18 KLHL22 DLD JCHAIN SLAMF6 RAPGEF1 OSBPL8 WDR54 DMAP1 DCAF8 FAM76B LSM6 TBK1 DGKQ GLCE SLITRK4 SCAMP3 NOP2 PNPLA7 CBLB VAV3 TMEM170B CCNF DAGLB CCL2 WAC BAP1 GPX3 NSMCE1 PAQR8 POM121C SSRP1 RBM47 IL18BP SETDB1 SRSF11 MS4A6A H2AZ1 MAN1B1 FTSJ3 SRP9 TJAP1 KRABD3 CYRIB KIR2DL3 GPS1 TLK1 ZNF672 IRAK4 MFGE8 BTBD10 JMJD8 ZNF598 LONRF1 PIK3AP1 NTRK1 RAD54L2 EHD1 CDK10 CARNS1 SNAP23 PI4KB XRCC1 ZDHHC5 RGS18 JADE2 VPS4B CD7 FLAD1 STK26 ANXA1 AMT PIK3R2 NOL6 UBA3 SH2D2A PAG1 DEF6 UBXN4 ACAP2 HNRNPUL2 EML3 SUMF2 FBH1 ITGB3BP GUSB SLC5A6 SPG7 EIF6 ABHD3 POLA2 TATDN2 RWDD4 CAPZA2 VAMP7 SMAD5 PPME1 PTBP2 DHX37 FDFT1 RAB5A GSDMB DOCK2 PRCC
Column: sj-xlsx-1-mpx-10.1177_17448069211007289.xlsx-SCI_all_pain_v_AB_468_FDR_0_05-Feature_ID
Caption: sj-xlsx-1-mpx-10.1177_17448069211007289 - Supplemental material for Systemic gene expression profiles according to pain types in individuals with chronic spinal cord injury  Click here for additional data file

Genes (445): LTA CMTM6 PPP4R1 STK17B FBH1 GPA33 ABCF1 DCAKD CRTC3 BRD2 CHMP1B TRPV2 VPS4B KRABD3 RWDD4 E2F2 NCOA3 STRADB HPGD KIR3DL3 ITPR3 TSNAX MTHFR CHMP4A ESYT1 TUBB YPEL5 AP1M1 CLEC16A RNF13 GCC1 ARL2 RHEB DENND10 PAFAH1B3 OTUD6B TMED10 NDST2 XYLT2 RAB27A DENND6B ZNF320 ITPKB PIGQ CHD8 PJA2 ESRRA GCA CD302 PRKAG2 ADGRG5 AP4B1 SCRIB KIR2DL4 WSB1 SH2D2A BMAL1 MCM7 DAGLB HERC3 AARS2 NAA10 HCFC1 TAF1C SH3GL1 DOP1B ACACB FOXJ2 RPS19BP1 ZNF653 ABHD8 POMGNT1 HLA-F ABHD3 SPG7 SPHK2 LPAR5 TOMM34 CIITA COX19 FCGBP RASAL3 ZNF787 LAT CRY2 SRRM2 ATIC STXBP3 PALB2 HADHA BMS1 SKIC8 PGAP3 KYAT1 RNF123 RCBTB2 RGS19 GSTM2 ZNF358 IQCC SSRP1 G6PC1 CARD11 JMJD8 SLC35F5 CLPX SOX8 UNK SLC37A4 CD36 KIR2DL3 KIR3DL1 AHCTF1 CYB5R4 ZNF142 NAT9 ALDOC KRTCAP2 PSMD8 POLR3C CD99L2 PIGB BLVRB PAQR8 VAMP7 COG2 NOL12 OSBP FANCE GLS WDR54 SIK3 RDH10 PIP4P2 MIF4GD FLAD1 NETO2 VCF1 SH3BP2 ODAD4 E4F1 NCALD ABCB6 ALAD BAP1 DEXI NELFE DMAP1 KHSRP GSPT1 KIAA0586 TUG1 RPP21 MRPL37 NIPAL3 ISY1 FTSJ3 UROD RBM6 MMS19 LRCH4 ARFGAP2 SETBP1 RDH5 B4GALT3 ZNF783 PNPLA7 NICN1 ACACA RUSC1 CD5 BLCAP SGSM2 EDC3 NEIL2 CDK10 DDB1 MS4A6A ENTPD1 DDOST TXLNA MCTP2 TRAPPC1 BAZ1A TMED5 FBXO33 ALDH5A1 TMEM156 SF3B3 FFAR2 SLC25A28 DHPS DUS2 DNAJA4 PLD3 CARD9 SLCO4C1 WBP1 GFOD2 VPS25 GSTM1 STK25 SNAP23 RAD54L2 CALM3 SIPA1 RNF213 FOS UBIAD1 EEF2K BCAS4 TMEM138 BSCL2 SERGEF ZRSR2 UBE2L3 BOP1 ZSWIM1 HIRIP3 CELF2 PFKP FIZ1 RPS6KA3 LDLR PTPRS MAP4K2 CXXC1 LRRC41 ZXDC AVPI1 PTEN DUSP1 DCAF11 PPM1G STXBP5 COASY SRRT H2AC6 CREB5 JPT1 RPUSD2 CD58 LOC728743 EXOC7 BRD9 RAPGEF1 CAMK2A CLCN7 LYSMD4 MYO18A MCRS1 MCM3AP PIK3R2 PLCG1 TJAP1 PCSK7 ACSS2 UBA3 DOCK2 LUZP1 EZH1 SLC41A1 RAB5A UBQLN4 GNL1 ZMIZ2 LRRC28 ZBTB9 ZFAND6 RNF170 CD7 KCTD20 RANBP10 RUNX1 FBXL5 ASCC2 ST13 FCSK OSBP2 JAK2 GANAB AARS1 MDC1 TGIF2 BCL9 COG4 TNS1 GEMIN4 REPIN1 CDC123 INTS1 KIR2DL1 SLC2A11 ALAS2 HSPB1 SMG5 TYW1 GSDMD WDR20 FDPS RIPOR1 RAB3IL1 CBLB FDFT1 ASPSCR1 IGFBP1 CENPB PSMF1 NR2C2AP PIGM KIR3DL2 SLC2A1 TBC1D15 KAT2A TRIM43 ARAF SCAMP3 MUC6 OSGIN2 ITGA5 GNAQ AAGAB NSMCE1 IRS2 HNRNPUL2 ZDHHC5 DCAF12 CLOCK XPO7 ARPC3 CNNM3 LIG1 LONRF1 HEXD TMEM79 VPS11 SLC35E3 LAMTOR3 H2AZ1 UBA7 PIGY EHD1 POM121C STIP1 DGCR6 TPRA1 PSMC3 PHRF1 IRAK4 CD6 RNF113A YY1AP1 TATDN2 GCDH MNDA PELI1 SPCS1 WDR6 IKBKE TRIM10 DCAF8 RTN4 GAL3ST4 RANGAP1 PAIP2 STK36 ARNT ZNF672 ENO3 GTF3C2 GCN1 CRK GPS1 PTCD1 FEM1A BTBD10 TSPAN33 PPOX TXNDC12 STAG2 DYNC1H1 DEF6 DENND1C ANXA6 TMEM170B WASHC1 GGNBP2 LAS1L UBL4A NAMPT SRP19 EXOSC10 RBM14 SELENBP1 ECI1 LHPP TRIM11 SMCHD1 METTL13 HARS1 SKAP2 NOP2 CEBPD RP2 MLLT6 KANSL3 TSPYL4 ATP13A1 KIR2DS5 EXOC1 RBM47 DDX24 NOL6 ZNF160 L3MBTL2 KLHL22 SLC25A23 IKBKB ANXA1 CCDC92 LY9 COPS7B RAB29 ASB1 LARS1 XRCC1 POLA2 GLG1 SUMF2 TMED7 WDR45B CPSF1 PCED1B KRT3 LCK GAPT GIT2 RAB2A DCAF4L1 PLA2G4B PUS1 MFGE8 TLR2 EDC4 DTNBP1
Column: sj-xlsx-1-mpx-10.1177_17448069211007289.xlsx-SCI_no_pain_v_AB_564_FDR_0_05-Feature_ID

Genes (100): VBP1 STK26 EVI2A UBLCP1 WDR53 SH3BGRL OXR1 SRP9 HIGD1A ALG6 VAV3 SMAD5 ACTR3 SLITRK4 VAMP4 RGS18 TPK1 SS18 CPNE8 SLC30A5 PTMA MOB1A DLD GLCE ATG12 ERO1A UBE2E1 SEPTIN7 PPM1B GKN2 PTBP2 PPCS OSBPL8 SLFN11 PIK3AP1 CCL2 CIAO2A STK38L SRSF11 COMMD2 PKD2 MFSD1 RAB8B CRTAP MARCHF7 CYRIB DSE MAP3K8 NFKBIZ OSTM1 LSM6 S100A12 MPC1 SOAT1 RB1CC1 CCP110 NDUFAB1 WTAP TBC1D9 PAG1 FAM76B DEGS1 SLK WAC LYPLAL1 CAPZA2 NFXL1 PSMA2 NQO2 TLK1 PRDX3 ANKRD49 CD46 OGFRL1 TRMT13 ITGB3BP ACAP2 PPP1R12A PCMTD1 ARMC10 AP1S2 LMO2 SIAH1 PGAM4 TBK1 CLK4 MTDH ATP5F1C SLC35A1 TCFL5 TMX3 TXNDC17 ACADM CCNC JCHAIN DPY19L1 OAZ3 UBXN4 JMJD1C DYNLT3
Column: sj-xlsx-1-mpx-10.1177_17448069211007289.xlsx-SCI_pain_v_AB_unique_UP115-115_elements_included_exclusively_in_SCI_pain_v_AB_UP

Genes (90): SUN2 SIDT1 AMT FBXO31 DTX2 ATP6AP1 MRPS16 IPO4 RETREG3 FAM120B DTX1 EMD ZNF716 ATRIP CISH CMTR1 DHX37 EIF6 ADCK1 CARNS1 NUP93 VCP ARHGAP45 RNMT TRAF3IP2 PPME1 PMPCA EML3 JADE2 ARSA SMARCD1 NAT10 ATG13 SLAMF6 GAK PUF60 SPSB3 ST6GALNAC6 SETDB1 WDR4 ZNF777 CCNF ZNF784 CSF1R TRMT61A GPC2 MC1R SNX17 EXT2 GSDMB SLC5A6 IL18BP ZNF212 MAN1B1 CYFIP2 ZNF598 PRF1 DPAGT1 PSMB2 GPX3 SARM1 CTSB GUSB WDR46 PIAS4 CUL9 ACCS PI4KB RFC1 RXRB PRCC CTU1 SGSM3 GZMB NTRK1 PRPF19 DGKQ TRIM66 DHX16 CD81 DHRS3 PELP1 NUDC NCLN TGOLN2 SCRN1 NUMA1 SLC61A1 NBAS PIK3IP1
Column: sj-xlsx-1-mpx-10.1177_17448069211007289.xlsx-SCI_pain_v_AB_unique_DN110-110_elements_included_exclusively_in_SCI_pain_v_AB_DN

Genes (52): H2AC6 FBXO33 CD302 RAB5A STXBP3 RWDD4 BTBD10 VPS4B RP2 ZFAND6 GNAQ YPEL5 TMED7 RPS6KA3 ARPC3 LAMTOR3 LONRF1 VAMP7 DENND10 WDR20 ANXA1 RAB2A SKIC8 ABHD3 RBM47 RDH10 PJA2 PIP4P2 NETO2 RNF13 CD58 RHEB STK17B TMED5 JAK2 UBA3 SNAP23 RCBTB2 IRAK4 MCTP2 PAIP2 SLC35E3 CHMP1B PRKAG2 STAG2 GCA H2AZ1 BMAL1 ENTPD1 TMEM170B PIGY MS4A6A
Column: sj-xlsx-1-mpx-10.1177_17448069211007289.xlsx-SCI_pain_YN_shared_UP66-66_common_elements_in_SCI_pain_v_AB_UP_and_SCI_no_pain_v_AB_UP

Genes (152): ZNF142 EXOC7 ESYT1 CBLB TMEM79 PCED1B BCAS4 BCL9 DAGLB SSRP1 L3MBTL2 CD99L2 SCRIB MIF4GD SIPA1 WDR54 GLG1 XRCC1 KIR3DL1 KIR2DL4 SF3B3 CHD8 KIR2DS5 DCAF8 GCDH KRTCAP2 PSMC3 AARS1 MYO18A POM121C TRIM11 EDC3 TOMM34 VPS11 DMAP1 CDK10 KIR2DL1 KYAT1 NAT9 RASAL3 SLC25A23 BAP1 COG2 DDOST ITPKB KIR3DL3 CPSF1 GCN1 TATDN2 EHD1 KLHL22 GPS1 SUMF2 FBH1 SGSM2 GEMIN4 MFGE8 NAA10 CXXC1 TUBB HNRNPUL2 NOP2 PLA2G4B ANXA6 KRABD3 CNNM3 TJAP1 KIR2DL3 ASPSCR1 ATIC SH2D2A JMJD8 RBM14 BMS1 UBA7 PNPLA7 ZNF160 NELFE TXLNA PCSK7 CLEC16A SCAMP3 LTA WDR6 MCM3AP AP1M1 DUS2 CCDC92 BOP1 FDFT1 MLLT6 GANAB PAQR8 PGAP3 INTS1 ABCF1 WBP1 ZNF783 DENND1C CRY2 SLC37A4 ALDOC DYNC1H1 KANSL3 SETBP1 PPM1G RBM6 FCSK CRTC3 SPG7 AARS2 LAS1L MCRS1 UBIAD1 COASY RAPGEF1 ZRSR2 FLAD1 TMEM138 PIGQ SRRT NOL6 ATP13A1 ARFGAP2 HARS1 CLCN7 LRCH4 EDC4 DDX24 LARS1 PIK3R2 RAD54L2 ZSWIM1 NSMCE1 CARD11 ZNF672 REPIN1 MCM7 PAFAH1B3 RANGAP1 UNK GAL3ST4 IQCC ZDHHC5 DEF6 DOCK2 POLA2 FTSJ3 HADHA GSDMD AVPI1 CD7
Column: sj-xlsx-1-mpx-10.1177_17448069211007289.xlsx-SCI_pain_YN_shared_DN117-177_common_elements_in_SCIpain_v_AB_DN_and_SCI_no_pain_v_AB_DN

Genes (45): POM121C JAK2 LTA GSDMD RDH10 WBP1 CPSF1 PJA2 RWDD4 ANXA1 SRSF11 MIF4GD NETO2 ARHGAP45 CLCN7 SQSTM1 ACTR3 PTMA PIGQ NDUFAB1 SNAP23 AP1M1 PIK3R2 TMED7 CNNM3 GUSB PMPCA MAN1B1 RNF170 KIR3DL1 UNK RP2 LRCH4 PIGM KRTCAP2 BAP1 SPSB3 ZNF672 HARS1 DAGLB CYRIB GCDH TRIM66 AVPI1 HDAC4
Column: sj-xlsx-1-mpx-10.1177_17448069211007289.xlsx-NC_v_AB61_FDR_0_05-Feature_ID

Genes (423): UBL7 UNC13D CD82 CHMP1A ATP2A3 CD68 CMTM5 MARK3 CTDNEP1 SLCO3A1 ENTPD3 OTUD5 HS1BP3 SLA2 DYRK1B TOLLIP NFKBIB STUB1 POLR2A POTEF FKBP8 TAOK2 AGPAT1 STK10 ZYX PARVB ACTN4 TBC1D25 ALDOA LTBP3 TRAF7 UBALD2 BRD4 JAM3 PCIF1 H2AX AKAP8L GP6 PTK2B CASC3 ITPK1 RNF40 PPP6R1 DNAJC4 PINK1 LHFPL6 AATF HCAR3 MCM5 ARHGAP25 NKIRAS2 PNKD KHNYN STAT5B RHBDD2 GPS2 ADRM1 PEF1 BTG2 MPL POR G6PC3 FAH RAVER1 TECPR1 MED12 SLC25A37 IKBKG GNB2 OGFR CXCR2 CORO1A DPP9 INPP5K INTS4 SMPD2 TRADD BEX3 TP53I11 DSCAM NAPA ITGB5 TSC2 SND1 TRIM28 YIF1B HGS SLC35H1 ATOSB PTCRA ZBTB7B TRANK1 SNAI3 KDM4B TMEM94 PRR5 ZNF213 LGALS9B MTMR3 ITGA2B PDLIM7 MED15 CDIPT GRN COL8A2 LPIN2 CLPTM1L BRD3 ORAI1 CIC TRAPPC9 EXTL3 TREML1 MAP1S ZNF414 TWF2 KPNA6 BSDC1 CMIP GNAI2 SLC30A3 IP6K1 FBRS RIN3 G6PD STIM1 POU2F1 HPCAL1 NRIP3 FLII LRRFIP1 TBC1D3F MLF2 IDH3G DBP SIN3B CSNK2A1 TBC1D22A SLC39A3 RASGRP4 FAM234A AP2S1 ATP6V0C RNF24 RHOG ITGB3 TMEM184B MRTFA ARID3A MAPK3 SEC14L1 MED16 FMNL1 SUPT5H LGALS9 MYL9 MTF1 PABPC5 CAPZB CCDC97 ZNF581 ZFPM1 NR1H2 TPP1 TERF2 RBM42 FBXW5 NELFB WDTC1 VPS18 TAPBP N4BP1 UBAP1 SH3BP1 ALOX12 ZNF385A TNRC6A GMIP RALY CITED4 FGL1 DGCR8 SLC10A3 SEC63 SP2 TMEM86B LRP10 DAPK3 NUAK2 APP CSK GTF2F1 BCL3 GPR108 STAT3 TRIM26 SLC25A1 STK11 HK1 CANT1 DCPS WBP2 CNOT3 IL17RA ARMC6 SEMA4D RAB5C RETREG2 MCOLN1 MAF1 NRGN PPDPF TMEM63B UCP2 MARK2 CD37 EPN1 F8A1 ABCD1 MAP7D1 TYMP CLIP2 SORL1 SELENON FZD7 AGBL5 ELF4 SLC38A5 TMEM101 DGCR2 SPI1 UBALD1 TUBA1A OR9A4 SREBF2 ANPEP TAGLN2 WDR13 UPF1 GRINA USP7 ARHGEF1 COPE ARHGAP1 SHARPIN MBOAT7 SH2B2 TPM4 ARAP1 DLGAP4 MAP2K2 PTAFR PIP4P1 KCTD13 BCORL1 TLN1 BSG ATG9A ZBTB7A RAB1B MGAT1 PTMS PRKD2 TSC22D4 MAN2B1 TMEM69 OS9 CTSD MYH9 CALN1 CTCF MOB3A HDAC6 PTPN23 AP2M1 RTN2 CLRN1 CRAT OR2A42 IRF3 ST3GAL1 SLC38A10 FXR2 TNFRSF10C WASF2 FAM89B GAA LMTK1 SH3BGRL3 SEMA4A DNM2 HDAC7 EHBP1L1 RFNG ADORA2A POLL PPP1R9B COTL1 HLX ZNF646 SMARCC2 YPEL3 GBF1 PRRC2A RXRA STRN4 UBA1 F13A1 TMEM39B ZNFX1 MSN MED25 LYPLA2 SPATA31C1 VAT1 ACRBP CCDC88B PPP1CA AP2A1 PRPF8 NUCB1 NCOA1 NLRP6 NPLOC4 EIF4G1 AQP10 PPP1R10 FURIN TSPAN9 TADA3 RUFY1 WDR81 VPS37B LY6G6F SLC19A1 SBNO2 NCKAP5L FERMT3 CTTN ARF3 CARM1 MAPKAPK2 MAP3K3 DUSP16 RAB43 VCL PNPLA2 GOLGA2 CAPN15 MAP3K11 PKM DAP ASB6 SH2D3C APBB1IP CORO7 FLNA ADD1 ACADS AFTPH STXBP2 MOSPD3 PIP5K1C KIAA2013 CHD4 CAPNS1 NCOR2 DEDD APLP2 TUBB4B ANTXR2 SHKBP1 NRBP1 ZNF473 PTGS1 PTPN6 ZFAND3 KEAP1 MGAT4B ICAM3 NFKB2 JUNB NEO1 SRPRA SH3GLB2 GRK6 DLG4 TNFRSF1A GATAD2B POU2F2 CTDSPL RARA CD74 SERPINA1 SF3A2 MED1 AKNA CALCOCO1 APBA3 BBC3 PACS1 PIGS CTSA SAP130 MGRN1 PKN1 GPC6 SSBP3 AGRN LSP1 ZNF580 JUND GPR137 ZER1 TBC1D17 CLPTM1 ATXN7L3 SMARCD2 GMPPB ACTN1 GNPNAT1 UNC93B1 MAP2K7
Column: sj-xlsx-1-mpx-10.1177_17448069211007289.xlsx-PC1_top_500-PC1_Variable

Genes (438): CBX7 TTC3 MAP2K1 NPC1 USP5 SUN2 WDR59 LSM12 POGK GGNBP2 DSTYK BFAR SGSM3 IL7R ZAP70 POLM RBM10 SPTAN1 IMP3 MMGT1 CARMIL2 SON DCAF7 DENND4B LCK DOCK10 GTF3C2 FLT3LG TAF4 LPIN1 TACC1 NFE2L1 STK24 HERC2 PRAG1 MGA TEX10 SUSD6 FCGBP FTO ANXA6 CUTA AP4B1 POFUT2 ARID5B BBX NACA LRIG1 RALGAPA1 SMARCD1 PEX14 ITFG2 MRPS27 AXIN1 RPAP1 DNAJC14 SDHA PHACTR4 AP1G1 MFAP1 TSC1 EDF1 KIF21B DHCR7 ACTR1B TLNRD1 PRC1 TM9SF4 POGLUT3 FLNB RNF20 PRKCH NCAPD3 PIK3C2B KMT2A ECPAS BMPR2 HECTD1 YWHAZ MRPS9 SNX19 ENO2 SLAMF1 TAF15 ATF7IP2 NUP133 TP53BP1 SLC7A6 CYCS RTN4IP1 SH2B1 EIF3L SYTL3 TUBGCP6 C2CD2L TBC1D2B DPP3 PPP2R5D DDX54 NIPAL3 UBR7 CDC25B DCAF4 IWS1 RPRD1B WRNIP1 TUBGCP4 BCL2 SUPT16H CUL1 B3GAT3 DKC1 TIMM44 HNRNPF ANGEL1 DISP1 EIF4ENIF1 YEATS2 NUP205 SUN1 TRAPPC2 TNFRSF21 ARHGEF7 CKAP5 GLG1 RNF34 ATP8B2 HNRNPH1 CIPC DCAF16 AHCYL2 LPXN MTMR4 ARMC5 CNOT10 FASTKD4 CDRT4 CD6 HACL2 SNRPA HSP90AB1 KHDC4 PTDSS1 UBE4B NUP210 SARS2 CNNM3 PRRT3 IPO4 CDC23 TRRAP EIF4A3 SDAD1 WDR37 IDUA SMARCA2 PDXDC1 MPHOSPH8 MCM3 LUZP1 SRRT PHIP RNASEH2A ZSCAN18 RBL2 KDSR RNF145 PRPF3 CPNE1 DDX10 SMPD1 DHX16 AKTIP DDX5 THOC6 PLEKHB1 EIF4G2 SAP18 RRS1 MBTPS1 CLSTN1 SUGP2 ALDH18A1 DTNBP1 RING1 PTBP1 FAABTP GPN2 AXIN2 WBP11 FBXO34 TRAF2 NONO PPP2R1A BUD23 EPHB6 SNRNP70 PILRB RTN1 QRICH1 FAM168B SEMA4C BCOR BCL11B PDE7A CCDC22 ADCK1 TMEM18 NISCH LRATD2 ERCC5 ASB3 ABCF2 DAG1 SARAF SETD2 SFI1 ZNF175 PSME3 ZNF329 TBC1D10C BAG3 DNMT1 RBSN EXOC2 LRRC8C CHAMP1 RPL22 ACTB HNRNPD LONP1 GORASP2 RNGTT FBXO42 STK4 NUP160 POLR3A TEF SLC41A1 RASA3 SHISAL2A RNF214 NOSIP DDX56 TTPAL EFCAB14 ABHD12 MED24 SPECC1L HCST MRPL38 KLHL3 SATB1 CASP2 PBXIP1 CCSER2 RRP1B EP400 CD44 PRKCQ GEMIN4 GARRE1 RORC RNF157 ST6GAL1 EPHA1 MMS19 CABLES2 CCDC107 DET1 ZNF431 TMEM41A ZBED4 CCND2 HNRNPM ATIC HSPA9 PAAF1 MORC2 ECHDC2 BRPF1 TUBB NUCLEOLIN FNBP4 GOLPH3L PHF10 NIPBL KANSL3 SCAF8 WDR6 ARRDC2 PPP2CB VPS26C RASGRP2 ELP4 YTHDC1 NMT2 INTS11 CARNS1 FYN SIN3A DDX24 EDC3 INO80 SRRM2 IARS1 EWSR1 CDV3 DENND11 FAF1 MAP3K4 TENT4A TUT4 ACACA PABIR1 RALGPS1 ZNF668 USP14 NCOA6 ARHGEF10 NUP93 RBM26 CEP164 ARHGEF18 CAPN12 PI4KA CUL9 MICALL1 MRPL9 MVD TJP3 FBXO31 ABLIM1 FNBP1 POLR2L CALM1 ABHD15 BACH2 POLR3B HNRNPR GLI4 ARID2 CCDC127 CD96 CITED2 HIVEP1 ACKR3 GPT2 TGIF1 SRSF4 VAMP1 ACOX3 IARS2 FOXJ3 SAFB2 EDEM1 DUSP14 INTS5 PPIL1 SMARCAD1 ARHGAP10 ZBTB4 AGMAT LRRN3 CCNK MAGED1 TUFM PRRC2C CAST STK38 PLCG1 TBC1D10A CYB5D1 B3GALT6 CLN6 FAM117B ZNF805 TMEM109 TECR PNMA1 RETSAT FBXO21 AKAP13 NAGA NUP85 MOAP1 GNE BTG1 GRWD1 PARP1 ACO1 XYLT2 SLC4A1AP CYTH1 BAG5 MDC1 PPP1R3F WASHC5 RFC1 HNRNPUL2 RHOA DVL2 CSNK2A2 AKR1B1 ARID1A SIRPG ACIN1 NSUN2 RBM5 RAB22A GTF3C5 AMMECR1L LSS PFN1 TTC31 LMTK3 SMARCC1 KDM2B OSBPL7 KAT6B PATL1 SLC35B4 ILF3 SURF6 MLEC ITK CSRNP2 DAAM1 SEC31A RNF4 PFAS GMEB2 GSS NUP153 TEX2 NDRG3 IK TMEM43
Column: sj-xlsx-1-mpx-10.1177_17448069211007289.xlsx-PC2_top_500-Variable

Genes (40): KLHL36 TXNRD2 ALAD TMEM140 TNFSF15 RNMT SLC6A16 CCDC6 ANXA7 TERF2IP ATP5F1B CERS4 NDST2 RAB9A CIMAP1B CCBE1 CRYBB2 CIRSR LHFPL2 PDS5A PARP9 HSPA1B SRRM1 CD44 ZSCAN21 FCGR1A CYC1 LAS1L ZNF318 ESYT2 LRRK2 LIN52 NNT GPN2 ABTB3 EMC1 SLPI COX5A PSMG2 CDK13
Column: sj-xlsx-1-mpx-10.1177_17448069211007289.xlsx-NC_Pain_score_correlation-Feature_ID

Genes (123): CXCL1 GFOD2 COPB2 ADAT1 TNK2 FAM120B SF3A3 PHB1 ACAD9 CALM3 UBXN1 TYSND1 ZNF358 IRF1 E2F4 IRAK2 CMTM3 LRRC41 SDHAF2 DSTN KAT8 TIGD5 GLE1 ARHGEF35 UBAC2 GMCL1 KIDINS220 SNX6 MRPS12 TRAPPC3 GHRL PLEKHO1 GMDS RANGAP1 IFITM1 EMD SUPT4H1 TIMM22 ARL6IP4 SLC46A3 CERT1 ARHGAP45 ZFP36 FAHD2B BRD8 PYGO2 TOMM40 CEMIP2 IRF2 MOB3C PRDX6 LTBP2 VKORC1 CCDC102A INTS9 SNX30 MAPK1 ZNF821 CENPT TRIM11 TNPO1 TPD52L2 TNPO2 ABCA2 VPS4A ELK1 CD7 ALG3 MAP1LC3B KLHL36 NFKBIE S100A6 REXO4 PLEK PPP4C PPP2R2A MSL3 RPL36 ZNF784 BTN3A3 TGOLN2 DOLPP1 PTPRC EGLN2 TCF25 PNPO BCL7B PBX3 PRR14 POLR1C NAXE CD300LF SLC12A9 OSGEP CD53 SPG11 ADAM10 SSU72 RNASET2 CUEDC1 SLC25A22 MFGE8 KHSRP ARF1 CRTC1 INO80E REPIN1 CCDC28B MTX1 CCND3 GPN2 RSU1 VPS16 RHOQ HPS6 RNPEP YWHAE NCOA3 EIF4E3 AHNAK RNF220 NPC2 BTBD2
Column: sj-xlsx-1-mpx-10.1177_17448069211007289.xlsx-NP_Pain_score_correlation-Feature_ID

Paper: PMC8053765
